Paper: PMC5952577
Source: Rummagene, which extracts columns of genes from supplementary tables. Genes are given as human symbols even where the study used another organism, and not in the table's order.

Column: 13287_2018_Article_889.nxml--ADSVCs_SVF_cells
Genes (10): ALCAM, ANPEP, CD14, CD34, ITGB1, MCAM, NT5E, PECAM1, PTPRC, THY1
